Paper: PMC11170967
Gene lists read by software from the paper's tables and supplementary files (Rummagene). Names were converted to human gene symbols, whatever the organism studied; row order is not kept.

Column: IMT2-3-e166-s002.xlsx-S8E-Unnamed_1
Genes (100): CACNA2D1, CDC42BPA, PDE3B, KDR, ALOX5AP, NAAA, TGM2, MTNR1A, RPS6KB1, MAPK14, APP, DRD4, HPGD, STS, HDAC8, F2, ACACA, PRCP, HDAC2, HTR2A, MAP2K2, CHEK2, HDAC1, SELE, ROCK2, MTNR1B, PTAFR, KDM1A, SCD, PIK3CB, CALCRL, HDAC6, MGLL, PTPN1, SIRT1, PAOX, SIRT2, CA2, C3AR1, ICAM1, SIRT3, HTR6, EGFR, HTR7, RORC, MAPT, HDAC5, DRD1, NOD2, PFKFB3, CHRNA4, SLC6A4, HTR2B, F10, HTR1A, FLT3, DHFR, CA1, SMO, DNM1, TRPV1, DUT, KISS1R, LAP3, HRH1, CSF1R, ROCK1, ACACB, OPRM1, SOAT1, ERBB2, PLAU, ASAH1, TGFBR1, HTR2C, PDE3A, CNR1, DRD3, KCNH2, H1-0, VDR, PIK3CA, NAMPT, OPRD1, DRD2, AURKB, TEK, NOD1, CNR2, AURKA, SNCA, FGFR1, ADRA1A, HSP90AA1, CTSD, HDAC3, SHBG, MAP3K7, FAAH, KIT
